Gene lists read by software from the paper's tables and supplementary files (Rummagene). Names were converted to human gene symbols, whatever the organism studied; row order is not kept.

Genes (87): ADORA1, ADORA2A, AKR1B1, ALOX15, ALOX5, BCHE, BIRC5, CARD14, CCL19, CCL2, CCL22, CCL4, CCL5, CD2, CD22, CD4, CD40LG, CD58, CDK2, CELA1, CHRM1, CHUK, CXCL1, CXCL10, CXCL2, CXCL8, CYSLTR1, CYSLTR2, EGFR, ESR1, FPR2, GSK3A, GSK3B, HCK, HLA-C, HMGCR, HMOX1, HSPA1A, ICAM1, IFNAR2, IKBKB, IL10, IL1A, IL1B, IL2, IL2RA, IL6, IMPDH1, IMPDH2, ITGAL, JAK1, JUN, LCE3B, LCE3C, LTA4H, LYN, MAPK14, MAPK8, MMP14, MT-CO1, MT-CO2, NFKBIA, NGFR, NOS3, ODC1, PARP1, PLA2G1B, PLA2G2A, PPARA, PPARD, PPARG, PRKCA, PTPN2, PTPN22, RELA, S100A7, S100A8, SELE, SERPINE1, SPP1, SRC, STAT1, SYK, TLR7, TLR8, TNF, VEGFA
Column: pone.0241582.s005.docx-0-Gene_Name
Caption: Potential targets anti-inflammatory.(DOCX)  Click here for additional data file

Paper: PMC7703918
